Source: Rummagene, which extracts columns of genes from supplementary tables. Genes are given as human symbols even where the study used another organism, and not in the table's order.

Genes (8): C3, C7, C2, C4A, C5, C12orf57, C9, C6
Column: ijms-24-03121.nxml--Conformer
Caption: results of the docking simulations performed in the presence of ATP/Mg2+ are presented in **Table 2**  Molecular docking simulation results of FMN in the presence and absence of ATPC1C2C3C4C5C6C7C8C9C10

Paper: PMC9962085
